Paper: PMC7988133
Source: Rummagene, which extracts columns of genes from supplementary tables. Genes are given as human symbols even where the study used another organism, and not in the table's order.

Column: 42003_2021_1931_MOESM4_ESM.xlsx-Feuil1-Specificity
Caption: demonstrated that a significant fraction of human IgG interacts with heme (Fe-protoporphyrin IX, Fig. **1**)  Supplementary Data 1
Genes (64): ACVR2B, APP, CCL2, CCR4, CD22, CD33, CD37, CD38, CD3E, CD4, CD40, CD52, CD79B, CD80, CFD, CSF2, CSF2RA, CTLA4, CXCL10, EGFL7, EGFR, ERBB2, ERBB3, FCER2, FN1, FOLR1, GPNMB, HGF, IFNA1, IFNAR1, IGF1R, IL12B, IL13, IL17A, IL17RA, IL1B, IL20, IL22, IL23A, IL2RA, IL4R, IL5, IL5RA, IL6, IL6R, IL9, ITGA4, ITGAL, ITGAV, LOXL2, MET, MS4A1, NGF, PCSK9, PDGFRA, RTN4, SLAMF7, SOST, TGFB1, TNF, TNFRSF10B, TNFSF11, TNFSF13B, VEGFA
